Paper: PMC12479543
Gene lists read by software from the paper's tables and supplementary files (Rummagene). Names were converted to human gene symbols, whatever the organism studied; row order is not kept.

Column: Table6.xlsx-heatmap-GeneID
Genes (79): WNT2B, RND1, MOCOS, AIFM3, CAV2, RNLS, SMIM24, RASD1, LRRC32, H1-3, GDF10, DBNDD1, CCDC80, SGO2, PCSK5, FBXL22, SHTN1, DRC5, CEP112, ABCC3, ZNF415, H4C4, SORCS2, SHISA9, ZNF608, DLC1, DSCAML1, LMTK3, EFHB, CALCB, SYCE1L, TLN2, STX19, RASSF8, ZNF711, IL10, GSC2, MPEG1, HSD11B2, PDE6A, AK5, CHRNA3, ELOVL7, PLA2G4B, HAL, IL5, CAMK2B, NLRP7, IRAK3, TCHH, TSHZ2, RBM47, FRMPD3, OSCP1, HEPH, CUEDC1, GYS2, LIN7A, DDN, ARHGAP20, IL17RD, PTGR1, WWC2, ALPK3, CXCL9, RFTN2, FAM124A, HK3, PIP5K1B, CHD1L, SLC35F4, SH2D1B, H2AC11, NYAP2, FUT2, SALL1, UGT8, ZNF727, ZNF208

Column: Table6.xlsx-KEGG_enrichment_G-C9-geneID
Genes (11): ABCC3, CALCB, GDF10, H2AC11, H4C4, PDE6A, SH2D1B, WNT2B, TLN2, HK3, HEPH

Column: Table6.xlsx-KEGG_enrichment_G-C8-geneID
Genes (7): ZNF727, AK5, RASD1, HSD11B2, NLRP7, RND1, ELOVL7

Column: Table7.xlsx-heatmap-GeneID
Genes (117): CALCB, MEGF11, IRAK3, ATP10B, NIBAN3, C16orf96, CLCF1, COL24A1, AQP8, GYS2, GAPT, CCND1, WFIKKN1, PLPPR3, TMEM217, BMP10, ST6GALNAC6, RAB41, DAGLA, BCL6B, DISP3, NFKBID, LENEP, DUSP2, PPP1R9A, TLR2, DNAJB7, FRMD3, C13orf46, GSC2, NFIX, CCL1, NR4A1, HSD17B13, PTPRO, APOA1, SHTN1, BTBD19, SLC38A4, CCL4, ZBED2, APOF, PHLDB1, SIGLEC15, TNFSF9, SCNN1A, HOMER3, KDM6B, LRRC66, EGR1, NR4A2, NEB, RAB6C, ZDHHC11B, NR4A3, SOX4, ASTL, TBC1D21, PLA2G4B, IL12B, IFNG, TNFRSF18, XCL1, RGS16, PTTG2, UTS2R, ROPN1L, GRAPL, PCSK6, EGR3, RASD2, CXCL8, SOX30, CCL4L2, TIMD4, DRC5, PVRIG, GNAT2, REELD1, RARRES1, IER3, UNC45B, SCGB2B2, ZNF608, ZBTB7C, TYRO3, PAK3, PNOC, NT5C1A, WDR38, ASPNAT, ODAD4, TNFRSF9, CRLF2, EGR2, RPS6KA6, MFSD2A, CTTN, CPT1B, RAB36, TMEM88, ZNF667, GRB7, CCL3L3, ENTHD1, EPOP, GEMIN7, XIRP1, NYAP2, C3, CRTAM, WWC2, FUT1, PNMA2, CSF2, ZNF727, FCRL3

Column: Table7.xlsx-KEGG_enrichment_G-C2-geneID
Genes (5): RPS6KA6, CPT1B, AQP8, PTTG2, ZNF667

Column: Table7.xlsx-KEGG_enrichment_G-C6-geneID
Genes (6): APOA1, IL12B, GNAT2, ST6GALNAC6, SOX4, CALCB
